Gene lists read by software from the paper's tables and supplementary files (Rummagene). Names were converted to human gene symbols, whatever the organism studied; row order is not kept.

Genes (6): SFRP1, GSTP1, RASSF1, APC, CDH1, CDKN2A
Column: 91-6602030x1.doc-0-Gene
Caption: Click here for additional data file

Paper: PMC2409889
